Paper: PMC11438249
Source: Rummagene, which extracts columns of genes from supplementary tables. Genes are given as human symbols even where the study used another organism, and not in the table's order.

Column: 12987_2024_Article_576.nxml-Table_3-Gene
Genes (20): COL1A1, PDE7B, CDH5, APP, CD248, EDNRA, NANOG, DLC1, LRP1, DES, GAPDH, ACTA2, SOX2, PDGFRB, VEGFA, ITGA7, EDNRB, BACE1, LIN28A, LAMA2

Column: 12987_2024_576_MOESM5_ESM.xlsx-Table_S2-Column1; 12987_2024_576_MOESM5_ESM.xlsx-Table_S2-external_gene_name
Genes (499): SVIP, COL6A6, LBH, PGAP4, CXCR2, CYB5R2, CCBE1, SST, FGF10, ADAMTS8, SFRP1, ANGPTL1, EPHA10, LAMA4, BTN2A2, ENPP2, SHFL, DLEC1, CHST7, FREM1, GRAMD2A, PDZD2, HHIP, AFAP1L2, GPRIN2, STEAP4, ITGB3, MASP1, ST8SIA4, LXN, CAPN3, FOXF1, CRELD1, RPS6KA5, GPR132, SLCO4C1, SMOC1, DACT2, CFH, SOX11, ZP3, P2RY6, PLCH1, LRATD2, ABCC6, MYO7A, ETS2, TOGARAM2, SYTL2, PLPP4, OIP5, GJA1, MT2A, INSRR, WFDC1, TAL1, MAP2, ASIC4, QPCT, ADAMTS17, RYR1, SIGLEC15, HOPX, FYB2, SRPX2, TMSB15A, GRHL3, INAVA, SLC30A10, OCLN, EPHA5, RUNX1, AGAP9, FBLN2, TSPAN13, MOXD1, MAMLD1, PLCH2, GALNT18, KCNIP2, COL8A1, FSCB, MYOM2, CPNE5, FAR2, GRIK1, SLC23A3, FMOD, ETV1, JPH2, MPP7, GLIPR1, ANGPTL2, MAN1A1, NRG3, CNTNAP4, PAK3, KRT17, NLRC5, HTR1E, DOC2B, NPY1R, B3GALT2, BMPR1B, KCNE3, NIPAL4, STOX1, ADGRL4, TOX3, AMHR2, LGI1, PCDHGA7, ACP3, MYLK, KCNA5, SDR42E1, PLA2G3, IGF1, OSR2, DAB1, GPR176, SCN2A, LRP4, MRAP2, VGLL3, ABCA8, SMPD3, FHL1, NFAM1, LY6G6F-LY6G6D, PTPRQ, P2RX6, TNXB, ANKRD55, KHK, RASD2, GPC5, PPM1H, ZXDA, PDPN, GUCY1A2, OLFML1, ST6GALNAC5, ANGPTL6, CHRNA9, CD24, ADAMTS1, AKR1B10, POSTN, TSPAN33, IFIH1, ART5, SEMA3E, ANXA8, TNFRSF10A, CACNA2D4, KIF5C, CIMIP5, EGLN3, LRRN4, ANKFN1, EPHA7, FMO1, STARD5, IGFBP6, ALK, PLLP, VAMP8, ITGA6, CELA2B, GAS2, UCN, CDH7, ATP1A3, TAS2R4, COL14A1, EVX2, CCKBR, MKX, SLAIN1, PCDHGB4, STON2, ANKRD1, SERPINE3, COL26A1, FGG, SEMA6D, IGFBP5, HNMT, GNG11, HSF4, CLGN, HLX, ABCA10, OTOGL, NPIPB11, IRAG1, CD9, MDGA2, COL12A1, SPON2, ATP6V0E2, FREM2, EPPK1, PRSS12, SLC6A2, PAX8, ADAMTS16, RBM24, FRK, RSRP1, STC1, TGM2, ANGPTL4, LFNG, KCND2, COL13A1, RIMS2, VSNL1, CAVIN2, PPFIA4, DCX, MMP24, SYT4, SPTB, SYT13, CAPN6, ELMOD1, CDX2, TMEM119, IGFBP7, IL33, MGP, KSR1, CADM1, INHBA, PTPN20, GPT, FYB1, KANK4, SYTL5, ADAM28, PCOLCE2, PRRX1, KCNS3, ACKR3, LDB2, PIEZO2, RTKN2, KCNJ6, GUCY1A1, FHL2, EDN3, ADAMTS5, LGALS9, FXYD2, ADGRG6, PPP2R2B, CHDH, RTL1, RBM47, PTGS1, COCH, XAF1, EMB, CEACAM1, MPPED2, SLC18A3, SLC1A6, DNASE1L3, CCDC81, SPX, CPED1, WNK2, LYPD6, ACTA2, PLPP3, SLC8A1, CEMIP, NAV3, BCHE, LGI4, BANK1, ADGRE5, MMP28, KDR, IL6R, EYA4, ALOX15B, DKK1, MICB, RAC2, CCN2, LYPD1, PADI2, TNFRSF21, NPPB, CHAT, PDE2A, GADD45G, LAMA1, ADAMTS18, MARCHF4, A2M, TSHZ1, PCDHGA11, JAG1, SEZ6, ZBBX, DIO3, CAV1, SHOX2, ITIH3, HSPB6, DLK1, BCO2, C12orf75, SHISA6, GFRA3, VWA5B1, SLC38A4, RSPO3, FBXO32, ENPEP, LRMDA, CDRT4, GFRA2, DIAPH2, CASP10, IGFBP3, TRIM63, RHOU, FZD5, SNAP91, PDE4B, FMO4, DOCK10, C19orf38, MT1E, HAPLN1, FPGT-TNNI3K, AJAP1, RDH10, CLDN19, ANXA8L1, KLF4, THBS2, PDZD7, SERPINF2, LIFR, PDE1A, LRRC8C, PCDH19, KCNJ13, HS3ST3B1, NPHS1, TMEM229B, HAND1, AQP4, PRKAA2, KLHDC7A, SERPINF1, GFRA1, PPP1R14A, SRL, CDC42EP3, CHGB, ITM2A, IGSF21, RYR3, TACR1, ENTPD1, DSCAML1, STAR, TMC3, ITGAX, COMP, ISL1, GPR143, SGCZ, TTLL6, DRAXIN, RUFY4, RUNDC3A, ACTG2, NTRK3, BEX1, DDAH1, PTGR3, TGFBR3, NCCRP1, DPYSL5, ENTPD3, CAMK2A, CYSLTR2, NRK, FSIP2, ALKAL2, GCNT2, CELA2A, PKHD1L1, PROM1, ANOS1, CFAP70, LRRN4CL, SORBS2, KCNMB1, SERTM1, NRGN, MYO5C, ELMO1, DPF3, F2R, WNT2B, CD7, CYP2E1, AP1S3, CNTN1, MEI1, SEMA3D, TRABD2A, STAC, TSPAN2, MEDAG, TAS2R50, REEP2, SAMD3, PCSK1N, SLC46A3, PLB1, EPHA6, GPM6A, CCDC152, CADM4, VAMP5, PDE7B, AIF1, NRARP, TESPA1, HEPH, LGR5, PCDHGA8, CDH6, PGM5, DOK6, MYL7, IL18, NPAS4, PDE1C, ADAMTS15, TMEM200A, SPOCK3, PKIA, PGF, LAD1, PDE5A, TAS2R3, KLHL13, SLC34A2, LRRC38, HES6, SP9, MTARC1, C10orf53, TPPP2, LRRC3B, FTCD, MAMDC2, CX3CR1, TMEM132D, PALMD, PRRG3, EBF2, TENM2, ALDH1A3, C1QL1, RSPO1, TNNT3, TAGLN, FOXC1, CMPK2, FGF13, LRRC2, GATA5, PCDHGA6, ITGA4, COL5A3, ENPP1, SLC8A2, MUC2, RASGRP3, PCARE, PLXDC1, ITGA2, GAL3ST3, KRT3, METTL24, CARNS1, NRCAM
